Paper: PMC5002203
Source: Rummagene, which extracts columns of genes from supplementary tables. Genes are given as human symbols even where the study used another organism, and not in the table's order.

Column: 12967_2016_1009_MOESM1_ESM.docx-0-IPA_gene_name
Genes (18): BMP2, CA4, CYP1A1, EPAS1, ERG, ID2, IL17RD, IL1RAP, ITGA1, ITGAV, ITGB6, NQO1, OSM, S100A12, SCGB1A1, SMAD5, SMAD9, STAT3

Column: 12967_2016_Article_1009.nxml--Name
Caption: genes are displayed in a heat map (Fig. 6) where color intensity reflects the Log**2**  Most up- and down regulated transcripts in omeprazole treated animalsCYP1A1CA4S100A1SCGB1A1ASB9SRGNPSMC3IPUNC13DPTRHD1ID2PLEKHB2S100A12CALB2KIF5CANO5PAPPASLC1A3OMA1EDA2RLIMA1
Genes (20): ANO5, ASB9, CA4, CALB2, CYP1A1, EDA2R, ID2, KIF5C, LIMA1, OMA1, PAPPA, PLEKHB2, PSMC3IP, PTRHD1, S100A1, S100A12, SCGB1A1, SLC1A3, SRGN, UNC13D
